Paper: PMC12209143
Source: Rummagene, which extracts columns of genes from supplementary tables. Genes are given as human symbols even where the study used another organism, and not in the table's order.

Column: 11671_2025_Article_4251.nxml-Table_2-S_no; 11671_2025_Article_4251.nxml-Table_4-Unnamed_1; 11671_2025_Article_4251.nxml-Table_5-Unnamed_1; 11671_2025_Article_4251.nxml-Table_6-Unnamed_1
Genes (9): C12orf57, C7, C9, C5, C3, C6, C4A, C2, SUPT20H
